Paper: PMC11602812
Source: Rummagene, which extracts columns of genes from supplementary tables. Genes are given as human symbols even where the study used another organism, and not in the table's order.

Column: 10620_2024_8702_MOESM1_ESM.docx-0-Energy_Metabolism_Related_Genes
Genes (23): ACACA, ACACB, ACLY, ACSL3, ACSL4, ADCY1, ADCY3, ADCY4, ADCY5, ADCY6, ADCY7, ADCY9, ADIPOQ, ADIPOR1, ADIPOR2, ADRA2A, ADRA2C, AGPAT1, AHCYL1, AKAP5, MEF2C, MEF2D, MLX

Column: 10620_2024_8702_MOESM1_ESM.docx-0-Energy_Metabolism_Related_Genes_1
Genes (23): FTO, ISCA2, MYBBP1A, NCOA1, NRF1, PFKFB1, PKLR, PLCB2, PLCB3, PPARA, PPARD, PPARG, PPARGC1A, PPARGC1B, PPP2CA, PPP2CB, PPP2R1A, PPP2R1B, PPP2R5D, PPP3CA, PPP3CB, PPP3CC, TIGAR

Column: 10620_2024_8702_MOESM1_ESM.docx-0-Energy_Metabolism_Related_Genes_2
Genes (23): GNAQ, GNAS, GNB1, GNB2, GNB4, GNB5, GNG11, GNG12, GNG2, GNG3, GNG5, GNG7, GNG8, GNGT2, GSK3B, HDAC1, IQGAP1, ITPR1, ITPR2, ITPR3, MARCKS, MED1, MEF2A

Column: 10620_2024_8702_MOESM1_ESM.docx-0-Energy_Metabolism_Related_Genes_3
Genes (23): AMPD3, CS, GAPDH, GHRL, HIF1A, LDHA, NFU1, RXRA, SIRT1, SIRT3, SLC2A1, SLC2A2, SNAP25, STK11, TALDO1, TFAM, TFB1M, TFB2M, TKT, UCP1, UCP2, UCP3, VAMP2

Column: 10620_2024_8702_MOESM1_ESM.docx-0-Energy_Metabolism_Related_Genes_4
Genes (23): ATF2, CACNA1D, CACNB2, CAMK2G, CD36, CREB1, EP300, ESRRA, FASN, FOXO1, FOXO3, GABPA, GCGR, GLP1R, GNA11, GNA14, GNA15, GNAI1, GNAI2, KCNJ11, KCNS3, MAPK14, MLXIPL

Column: 10620_2024_8702_MOESM1_ESM.docx-0-Energy_Metabolism_Related_Genes_5
Genes (22): C1QBP, G6PD, PPP3R1, PPRC1, PRKAA1, PRKAA2, PRKAB1, PRKAB2, PRKACA, PRKACB, PRKAG1, PRKAG2, PRKAR1A, PRKAR1B, PRKAR2A, PRKAR2B, PRKCA, PRMT1, PTEN, RAP1A, RAPGEF3, RAPGEF4

Column: 10620_2024_8702_MOESM3_ESM.docx-0-RBP
Genes (34): ALYREF, CSTF2T, DDX3X, DDX54, ELAVL1, EWSR1, FIP1L1, FUS, G3BP1, HNRNPC, HNRNPL, HNRNPM, IGF2BP1, IGF2BP2, IGF2BP3, LIN28B, PCBP2, PTBP1, QKI, RBFOX2, RBM4, RBMX, RNPS1, SCAF4, TARDBP, TIA1, U2AF1, U2AF2, UPF1, YBX1, YTHDC1, YTHDF1, YTHDF2, YTHDF3

Column: 10620_2024_8702_MOESM3_ESM.docx-0-mRNA_1
Genes (5): HIF1A, PPARGC1A, PRKAA2, PRKAR2A, UCP2

Column: 10620_2024_8702_MOESM3_ESM.docx-0-RBP_1
Genes (28): ALYREF, DDX3X, ELAVL1, ELAVL3, EWSR1, FIP1L1, G3BP1, HNRNPC, HNRNPK, IGF2BP1, IGF2BP2, IGF2BP3, KHDRBS2, NUDT21, PTBP1, RBFOX2, RBM20, RBMX, RNPS1, SCAF4, SCAF8, TARDBP, U2AF1, U2AF2, UPF1, YBX1, YTHDF1, YTHDF2

Column: 10620_2024_8702_MOESM4_ESM.docx-0-mRNA
Genes (5): FOXO1, HIF1A, PPARGC1A, PRKAA2, PRKAR2A

Column: 10620_2024_8702_MOESM4_ESM.docx-0-TF
Genes (58): AR, ARNT, BHLHE40, BMAL1, BRD2, BRD4, CDK9, CEBPA, CEBPB, CLOCK, CREB1, CTBP2, CTCF, E2F1, EP300, ERG, ESR1, ETS1, ETV1, FLI1, FOS, FOXA1, FOXA2, GABPA, GATA1, GATA4, HDAC1, HDAC2, JUN, KLF1, KLF4, KLF5, LMNB1, MAX, MAZ, MED12, MITF, MXI1, MYOD1, NFE2, NFIC, NFYB, NR2F2, NRIP1, PAX5, PBX3, RUNX3, SMC1A, SMC3, SP1, SPI1, STAG1, TCF12, TCF21, TCF3, TFAP2C, USF1, USF2

Column: 10620_2024_8702_MOESM4_ESM.docx-0-TF_1
Genes (80): ATF3, BCL11A, BCOR, BHLHE40, BRD2, BRD3, BRD4, CBFB, CDK9, CEBPA, CEBPB, CEBPD, CREB1, CREBBP, DUX4, E2F1, E2F6, E2F7, EBF1, EP300, ERG, ETS1, FLI1, FOSL2, FOXA1, FOXA2, FOXM1, FOXP1, GABPA, GATA1, GATA3, GATA6, GTF2B, HCFC1, HDAC1, HDAC2, IRF1, JUN, JUND, KLF1, KLF4, KLF5, KLF9, MAX, MAZ, MITF, MNT, MXI1, MYB, MYC, MYOD1, NFE2, NFIC, NFYA, NFYB, NOTCH1, NR2F2, NRF1, OGT, PAX5, PBX1, PBX3, PHF8, POLR2A, RUNX3, RXRG, SMARCA4, SPI1, SPIB, TBP, TCF3, TFAP4, USF1, USF2, WDR5, YY1, ZBTB7A, ZFX, ZNF263, ZNF384

Column: 10620_2024_8702_MOESM5_ESM.docx-0-mRNA_1
Genes (5): PKLR, PPARGC1A, PRKAR2A, SLC2A2, UCP2
